Paper: PMC5356555
Source: Rummagene, which extracts columns of genes from supplementary tables. Genes are given as human symbols even where the study used another organism, and not in the table's order.

Column: oncotarget-07-68292.nxml--Gene
Caption: used as an internal control. The designs of PCR primers are shown in Table **1**  PCR primersGAPDHCASP1CASP5NLRP1NLRP3IL-1β
Genes (5): CASP1, CASP5, GAPDH, NLRP1, NLRP3
